Paper: PMC12007057
Gene lists read by software from the paper's tables and supplementary files (Rummagene). Names were converted to human gene symbols, whatever the organism studied; row order is not kept.

Column: jitc-13-4-s001.docx-0-Marker
Genes (11): CD4, CD8A, EGFR, IFNA1, IL17A, IL2, IL4, LAMP1, NGFR, TBX21, TNF

Column: jitc-13-4-s001.docx-1-Marker
Genes (17): CD19, CD4, EGFR, FOXO1, HAVCR2, HNF1A, IFNA1, IL17A, IL2RB, IL2RG, IL4, IL7R, KLRG1, LAMP1, PTPRC, SELL, TBX21
